Gene lists read by software from the paper's tables and supplementary files (Rummagene). Names were converted to human gene symbols, whatever the organism studied; row order is not kept.

Genes (12): CCR5, IGF1R, PTEN, CYP11B1, KLF12, ITGA1, NRF1, KLK2, PPARGC1A, VEGFA, PIK3R1, IGF1
Column: v1.xml-Table_5-MicroRNA

Paper: PMC4546550
